Paper: PMC11200992
Source: Rummagene, which extracts columns of genes from supplementary tables. Genes are given as human symbols even where the study used another organism, and not in the table's order.

Column: 13014_2024_2472_MOESM2_ESM.docx-0-Symbol
Genes (13): DCD, FABP4, FMR1, FOXK2, HIGD1B, MT-ATP8, PELI1, PLAU, PLCG2, RGS5, SBF2, SCGB2A2, STEAP4

Column: 13014_2024_2472_MOESM2_ESM.docx-1-Symbol
Genes (14): ADAMTS4, CCL2, CCL8, CDKN1A, CYP26B1, DDIT4, HAS2, ID4, IL6, IRF1, MT1A, RGS16, SERTAD1, SOCS3

Column: 13014_2024_2472_MOESM2_ESM.docx-2-Symbol
Genes (15): ACTA2, CAV1, CAV2, COXFA4, DSTN, LTBP1, MYH11, MYL9, NET1, PLN, RERGL, SNCG, SORBS2, TAGLN, TPM2

Column: 13014_2024_2472_MOESM2_ESM.docx-3-Symbol
Genes (15): APOD, C3, CFD, COL1A1, COL3A1, COL6A1, CXCL14, DCN, FBLN1, FBLN2, FN1, MMP2, PTGDS, SFRP2, VCAN

Column: 13014_2024_2472_MOESM2_ESM.docx-4-Symbol
Genes (14): CDH19, CLU, COL9A3, ITGB4, MPZ, MT3, NCAM1, NRXN1, NRXN3, PCSK2, PLP1, S100B, SCN7A, SCN9A
